Paper: PMC8258685
Gene lists read by software from the paper's tables and supplementary files (Rummagene). Names were converted to human gene symbols, whatever the organism studied; row order is not kept.

Column: main.nxml--Isoform
Caption: muscle weakness, delayed motor development, cleft palate, scoliosis, and susceptibility to malignant hyperthermia (MH) (**Table 2**)  Interaction partners of STAC proteins identified by at least two independent proteomics screens or two experimental methodsSTAC1ANKLE2KANK2NCKIPSDYWHAZKIAA1958LZTS2PARP2STAC3CSNK2A1PPARAFAM133AEAF1ENKD1C1ORF35WDR54GTF2F1SREK1IP1
Genes (17): ANKLE2 CSNK2A1 EAF1 ENKD1 FAM133A GTF2F1 KANK2 KIAA1958 LZTS2 NCKIPSD PARP2 PPARA SREK1IP1 STAC STAC3 WDR54 YWHAZ
